Paper: PMC11667503
Gene lists read by software from the paper's tables and supplementary files (Rummagene). Names were converted to human gene symbols, whatever the organism studied; row order is not kept.

Column: ALZ-20-8878-s003.pdf-0-Positive_3830
Genes (9): CSNK1D SPOCK2 SQSTM1 CHRM3 CSNK1E CSNK1A1 WDR26 RPS27A PSMB6
